Source: Rummagene, which extracts columns of genes from supplementary tables. Genes are given as human symbols even where the study used another organism, and not in the table's order.

Genes (41): ADIPOQ, ANGPT1, ANXA1, BCL6, CD96, CDK6, CLEC12B, CLEC4G, FBXO7, FGR, GAB2, GBP1, GPR68, IL12A, IL21, INS, IRAK3, KLRK1, LDLR, LGALS1, MMP28, MSH6, NFKBID, NLRC5, NPLOC4, NR1H2, OTOP1, PGLYRP3, PHB1, PTPN6, PTPRJ, RIGI, RNF26, SUPT6H, TFRC, TP53BP1, TRIM27, TYRO3, ZBTB7B, ZC3H12A, ZC3H8
Column: pone.0264527.s008.docx-0-ID
Caption: Then, through LASSO Cox regression, a risk score was calculated. (Fig 2A and 2B) (**S2 Table**)  The coefficients of included genes.(DOCX)  Click here for additional data file

Genes (110): ADIPOQ, ANGPT1, ANXA1, B2M, BATF, BCL3, BCL6, BST2, BTN2A2, CD274, CD74, CD96, CDK6, CLEC12B, CLEC4G, COL3A1, CTLA4, CXCL12, DDX21, DHX58, DUSP10, EXO1, FBN1, FBXO7, FER, FGR, GAB2, GATA3, GBP1, GPR68, GPRC5B, GPS2, HK1, HLA-A, HLA-B, HLA-DMB, HLA-DRA, HLA-E, HLA-F, HTRA1, IFNG, IL12A, IL12B, IL12RB1, IL21, IL31RA, INS, IRAK3, IRF1, KIR2DL4, KITLG, KLRC1, KLRK1, LAG3, LDLR, LGALS1, LGALS9, LRRC32, MMP28, MSH2, MSH6, NFKBID, NLRC5, NMI, NOTCH2, NPLOC4, NR1H2, OTOP1, PARP14, PARP3, PDCD1, PGC, PGLYRP3, PHB1, PPARG, PPP3CB, PRKDC, PRNP, PTK2B, PTPN6, PTPRJ, PVR, RIGI, RNF26, SDC4, SEC14L1, SH2D1A, SLA2, SLIT2, ST3GAL1, STXBP1, STXBP2, SUPT6H, TAPBPL, TBC1D10C, TBX21, TFRC, TGFB3, THBS1, THY1, TNFRSF14, TP53BP1, TRAFD1, TRIM27, TYRO3, VTCN1, ZBTB7B, ZC3H12A, ZC3H8, ZFPM1
Column: pone.0264527.s007.docx-0-ID
Caption: genes related to survival (P. adj < 0.05) were identified via univariable Cox regression (**S1 Table**)  Genes related to survival were distinguished via univariable Cox regression.(DOCX)  Click here for additional data file

Paper: PMC8893690
